Paper: PMC8008238
Gene lists read by software from the paper's tables and supplementary files (Rummagene). Names were converted to human gene symbols, whatever the organism studied; row order is not kept.

Column: main.nxml--Actin_Isoform
Caption: marker for the poor clinical outcome of head and neck squamous cell carcinoma patients (**Table 1**)  Summary of aberrant actin isoform expression in various cancersACTA1ACTA2ACTBACTC1ACTG1ACTG2
Genes (6): ACTG1 ACTG2 ACTC1 ACTA1 ACTA2 ACTB
